Paper: PMC4917338
Source: Rummagene, which extracts columns of genes from supplementary tables. Genes are given as human symbols even where the study used another organism, and not in the table's order.

Column: elife-14295-fig1-data2.xlsx-IPA_upstream_analysis-Unnamed_5
Caption: of inflammation/immune pathways (e.g., hematopoietic cell lineage and cytokine-cytokine receptor interactions) (Figure 1B,C and **Figure 1—source data 2**)  GO & IPA analysis.DOI: http://dx.doi.org/10.7554/eLife.14295.005
Genes (22): IFNG, EGR1, HTT, ACKR1, TGFB1, ATN1, P2RY14, DYSF, APP, CREB1, STAT1, BDNF, TWIST1, EMX2, PNKD, ATF4, COMT, REST, IL1B, CACNA1D, TNF, EIF2AK3

Column: elife-14295-fig1-data3.xlsx-Inflammatory_gene_list-Figure_1_-Source_Data_3_Expression_of_inflammatory_related_genes_See_Figure_1
Caption: (150 and 60 genes, respectively) or both cell types (39 genes) (Figure 1D and **Figure 1—source data 3**)  Inflammatory genes.DOI: http://dx.doi.org/10.7554/eLife.14295.006
Genes (1369): SRPK2, HMGCS1, EGLN3, ASF1B, SLC16A3, B4GALT4, STX11, ARL5C, CD14, GSN, LGALS1, CDC42SE2, GPR132, SOCS4, TRIB3, EFR3B, AGPAT4, HIF1A, RGS1, ABCC5, ABCG1, SSH2, PELO, PERP, CPD, PRDX6, MARCHF8, DUSP7, GPD2, SREBF2, DDOST, CCDC50, VPS26A, YDJC, PKP2, LIPA, CH25H, SDCBP, HCST, CTNNA1, FLCN, FBXW11, SNTB2, TMEM44, IFNG, LTC4S, BCL2, HES1, CREM, PELI2, TSPAN13, TGFBI, RACGAP1, ELL2, P4HB, GGA2, SGSH, TMEM51, OS9, DACT1, CCL7, S100A1, COL27A1, IDI1, CD22, MAPKAPK2, RORA, CD69, FUCA1, TNFSF9, SCAMP2, OSBPL3, BST2, RHOF, HCCS, IFNGR1, CIB1, PRDM1, NUMB, EFNB1, CAT, NAV1, VPS35, SERF1A, QPCTL, LUZP1, CCNI, FRMD4B, NBL1, LRRFIP1, SOCS6, MICAL2, SNX3, TGFBR2, G6PC3, PLEK, PROCR, TMED10, FNIP2, FBXO33, IQGAP1, SLC7A1, ADAP1, GPNMB, INF2, METRNL, NUDT4, VAMP3, NDUFA1, GCH1, TBC1D16, DPYS, UAP1L1, APOE, ACY1, NCEH1, DGKZ, PRKX, FAM20C, ID3, SLC6A6, PAF1, GRIFIN, M6PR, ETS2, MRPS21, LY9, SHE, SLC45A4, PDCD1, UBE2L3, SNN, ST8SIA1, XPR1, CREG2, TLR2, SH3YL1, DAP, SIGLEC1, CD84, EIF6, KHDRBS3, MNDA, JMJD6, LIN54, RASD2, ZDHHC21, SESTD1, PDXK, SRGAP2, FGF1, ECHS1, MALT1, GLUL, INTS6L, EFNA5, IER2, PRDX4, OGDH, UAP1, RAI14, MCOLN2, RGS14, ABCF2, API5, ATG7, YIPF7, COX5B, HSD17B12, LDLRAD3, TRPM6, MKNK2, TBC1D4, SLC66A2, SLC5A10, TIPARP, CST3, IL10RA, FLT1, ETV5, PMEPA1, MAN2B2, BRCA1, SLC23A2, RELB, DPY19L3, TGM2, EML2, DOK3, SYNE2, C1GALT1C1, GPR162, FAM110D, FBXL16, SRXN1, NENF, PBXIP1, TMEM37, ZWILCH, SLC1A5, RRAGC, C1QBP, C3AR1, GTF2H1, VKORC1, ST14, PRKCA, TXNRD1, LRPAP1, TMCO4, FKBP1A, ACOD1, ANPEP, ADAP2, DPP7, HTRA3, PAPOLG, ARHGAP45, MARCKS, ARL11, PLP2, CACNB4, GDF15, TPM4, SPP1, SLC1A3, DCAF1, PLEKHM2, IMPACT, RPL6, NPC2, MTMR11, CLTC, SULT1A1, SETBP1, VPS37B, IDH2, TTYH2, CCNB1, TCP1, SSR3, PLD1, WSB2, SULF2, SIK1, GIMAP6, MYO5A, PPT1, GOLM1, PROX2, USP12, MMP12, TOMM70, SKAP1, WIPF1, CYFIP2, CAPNS1, RPL8, LITAF, CACNB2, CXCR4, IFITM3, HELZ, PPFIBP1, MYO1E, STIL, CSF2RA, ZBP1, TIGD4, SEPTIN4, NUCKS1, CHST10, TMEM184B, EFEMP2, MYC, PAICS, OLA1, SLC25A13, MPP1, KIF5B, PDK3, FXYD6, TYROBP, CCL3, SCAMP5, MANBA, SNPH, SERINC3, GLRX, TUBA1A, PON3, ADRB2, LILRB3, ABCD2, IFI30, IFIT2, IMPDH1, GAS2L3, IGF2R, SLC26A11, PHGDH, CLEC1A, OSBPL8, ST3GAL5, CALM2, MDFIC, NRP1, EHD1, BTLA, PWP2, STAB1, ACP3, CBX7, TXNDC5, LIFR, ARRB1, SLC39A12, SLCO2B1, CADM1, MAP2K3, PLK2, REEP3, HTATIP2, PHF11, RELL1, NCAPH, RPS5, CX3CR1, GHR, PSMD10, PXDN, HSPA9, STK4, CCDC125, CD300LB, RAPGEF5, LMNB1, SEMA4B, LRFN4, SLC35E4, SMYD2, EEIG2, FNDC3B, FABP3, HECTD2, ARHGAP26, MOSPD2, GALC, ABCC3, LANCL2, ANTXR2, KRR1, MS4A4A, SELPLG, MS4A7, NEIL3, PVR, FKBP1B, ECSCR, PRKAR1A, MRPL13, FTH1, B2M, ANXA4, RPL36AL, UBC, IRF4, USP9X, ARIH2, ASXL1, IQGAP3, GAB1, NAB2, GCNT1, CYSLTR1, IL12RB2, F3, NAGLU, LEFTY1, CSF1, PITPNA, EPRS1, AKAP5, SPARC, ACAA2, CD93, ATP6V1A, RPSA, CCR7, ASPM, ANXA2, LRBA, PHLDB1, PLAUR, RRAD, HEXA, PSAT1, MMD, NEXN, DHCR24, EPS8, FOXN2, MRAS, PLEKHB2, NPNT, NDST1, SNAP29, PGAM1, ADGRE1, GSTM5, ZBTB16, ARIH1, BMF, DHFR, LAMC1, VPS13C, LCK, GAL3ST4, LGMN, ISG15, SDF2L1, SRI, SIPA1, CSNK2B, RASSF1, CALM3, F13A1, EIF2S1, MTHFD2, SAMD8, TNS3, PTGS2, SLC7A11, MAF, GGCT, ARHGAP22, CPEB1, NUDT19, HGF, FASTKD3, BUD31, REPS2, WDFY2, EIF3F, MIPOL1, GPX3, ERGIC3, PRR5L, SRGN, TUBB, AVPI1, GPD1, NIBAN2, GOT1, PRR11, GM2A, CHST11, SESN1, LST1, ITPKB, COLEC12, NID2, CD244, WIPF3, FABP5, CALR, TNFSF8, SLC36A2, ALCAM, EEF1B2, PLXNA2, OASL, PDGFC, SELENOM, ALG10B, PID1, PHYHD1, LGALS3BP, CD48, MTSS1, BSG, BTG2, ASB10, LONRF3, TLR5, ITGAX, ARAP2, GRAMD1B, CXCL10, DGKH, SERINC1, APOC1, NAP1L1, TRPS1, IL7R, VSIG8, SGCB, NR4A2, PIGA, COTL1, FNIP1, IER5L, LYPLAL1, SLC66A3, PDE2A, ATP6V0C, RAB3IL1, ATOX1, ADD3, LAG3, TMED3, TCAP, IARS2, KIAA1217, SCARB1, MVD, KIF1A, OTUD1, STARD4, FN1, ATP1B3, ST8SIA6, TAMALIN, DUOXA1, VEGFA, CLCN7, ZFP90, ISOC1, CAMKV, CXCL2, CHD9, TMEM39A, NDUFA12, RPL22, FOSL2, CHPT1, SQLE, CST7, RNF31, SLCO4A1, NCAPG2, SLC43A3, GNAI3, RAP2A, CLEC10A, CLDN11, CBX5, HPS3, H2AX, HIVEP2, APOC4, KIF14, ATG9A, E2F1, DYRK4, ENTPD1, PMAIP1, ABCA1, FLNA, GALNT7, PSMD2, SOD2, CCK, ACOT1, UCK2, TRMT5, CITED4, FNDC4, ASPNAT, USE1, RAMP1, IGSF6, PRDX5, GOLPH3, CCNY, FGL2, CEP68, USP21, SMARCA5, KLK8, CKB, TLE3, VPS26C, VAT1, PFKL, GPR84, RHOBTB1, GEM, EEF2K, FDXR, IL6R, DTL, SLC25A37, CCR5, DKK2, SOX4, LAMP1, NUF2, CMAS, ROPN1L, TMSB4X, RBM5, CD72, SIAE, DNAJB14, DEGS1, CEBPD, CD34, ZFP36L2, PDCD6, CCL24, P2RY13, PRR15, EEF1A1, ARHGEF7, TPCN2, SOX7, CRIP1, MPEG1, BBS10, ADSS1, ELMO1, GKN1, MAN1C1, CCT3, MGAT4A, RPL23, STAMBPL1, PIGQ, ATG12, MAPK3, FKBP9, CD79B, SDF4, PRELID2, ATXN10, ZFHX3, HDAC9, FGF13, ERCC6, CYP51A1, YBX1, MEOX1, VDAC2, GNPTAB, TECPR1, GATM, ANGPTL7, ARHGAP12, ARPC5, IGF1, PTGER4, B4GALT5, SLA, EIF4B, ITGB1BP1, CTSB, IDH1, COX6C, ADAM8, CYTH4, RACK1, H1-0, ANGPTL4, IL1A, STT3B, ABI1, KNL1, GRAMD2B, H1-2, WIF1, TRPC4, PLAU, ATP6V1C1, SAP30, GCA, SLC25A19, VAMP1, TRPM1, DDHD1, GNG12, SLC44A1, TEF, ANXA5, PADI3, PMVK, NLRC3, CITED2, P3H2, GRN, ST3GAL6, SIVA1, RPS25, TLR1, ATP6V0D1, RSBN1, RLF, AOAH, TXNDC16, BHLHE40, TSPO, GOLT1B, FAM162A, SURF4, ERO1A, PNP, BCAR3, SPEG, TNFAIP8, H1-4, ITGB1, TANC2, IL2RG, LEPROT, ARHGAP4, KLF10, GALK2, SLC2A1, TNFAIP2, WEE1, PLEKHA1, CD74, PPP1R3F, FMN1, NFKB2, SLC13A3, OSM, CRYBA4, ITM2C, CLDN12, GRK2, TMEM123, USP18, ACTR3, HLF, PRICKLE1, NUP88, CSMD3, ALDOC, HPSE, EEF2, RFTN1, GCNT2, MAGED1, GGH, MEGF9, NFAM1, PHLDA3, EEPD1, GSTO1, GIMAP1, ITM2B, RANBP2, MYL6, SQOR, CTNND2, ASB2, RAP2B, EVI2A, CPNE3, KLF7, HCK, KIF11, SUMO1, IFITM2, KLF2, PRNP, TJP1, GFM2, TMEM204, PRDX3, LRRC3, IL1RN, STARD3, BCAN, ATP6V0E2, SAMD9L, GJB6, RAB34, GPR65, WASF2, ACVR2B, ATP1A3, PDE4B, RPS11, GALNT6, ELOVL7, TTC7A, COPA, MEX3C, DOCK4, RNF149, TREM2, SGMS1, PRCP, FGR, ATP6V0A2, CYTIP, PDGFA, TOLLIP, STARD8, PLCL2, CMTM7, QTGAL, HIGD2A, CSPG4, DNASE1L1, SOD1, FZD5, CS, STX3, CHCHD10, RFTN2, CD28, CD83, CSF1R, ALDH3B1, CD274, MRGPRE, CYBA, PF4, STING1, VPS18, GRAMD1A, CORO1C, XYLT1, H1-3, ATF5, IRAK3, BTBD3, LHFPL2, GAA, GYG1, NME1, PPP3R1, RPS10, IGFBP5, PNPLA7, NRSN1, TMEM163, SLC2A5, SCRT1, DHCR7, AXL, EGR2, QPRT, CLU, TMEM205, PRC1, RGS11, MAML1, LDLR, PPP1R3C, RGS10, SMC4, KLHL6, UQCRFS1, ADAMTS1, ENPP1, CCDC18, FCGR1A, SDC3, ARPC2, FBLIM1, RAMP3, CD63, PSMB6, AREG, SNRPD2, TSC22D1, ADARB1, TES, RUMY1, HTRA1, ZSCAN2, EPN2, GPX4, F2R, CSTB, COX4I1, AHCYL1, SLC40A1, CRLF2, EID1, LRRC59, EAF1, COX17, RALGPS2, MX1, ASB11, TCEAL9, ATP6V1G1, DDX31, ACTR3B, P3H3, LGALS3, OTULINL, MTUS1, GABBR1, HSPA1A, MSN, KCNJ2, MYO10, RUNX3, LMNA, JAG1, SCD5, BST1, GAPDH, FCHSD2, FEM1B, CLEC7A, GGTA1, RASGRP4, PRKG1, CRTAP, HBEGF, CDS1, APOLD1, ABHD15, NR1D1, RPS6KA1, SLC46A1, PRR18, ARMC2, GHITM, SLC2A6, MLXIPL, GTF3C4, ENO1, PHLDA1, HIKESHI, CAMKK1, CD3D, RNASEH2B, HEY1, CDKN1A, IGFBP6, ADORA1, SYNGR1, ARID3A, RHOB, EPHX1, ITGA5, RUSC2, TPD52, TLN1, OLR1, DTNBP1, DOCK10, RSAD2, ANKRD37, KCNK12, DOT1L, FRMD4A, GPHA2, PLD4, TOP2A, TSPAN14, MIB1, BBS9, SERPINE1, SSR4, MANSC1, USP30, APOC2, ADAM9, NAB1, RCE1, GLA, PDCD6IP, GARNL3, TPI1, NDRG4, DYNLT3, GNA15, BNIP3, APBB2, TMEM164, PFN2, TTC3, SOAT1, CD86, RPL15, PLEKHH1, RPL36A, SEPTIN11, QPCT, CHSY1, CPEB4, AEBP2, SARAF, NRP2, DUSP5, ARHGEF10L, CNN3, NR4A3, CTSS, RPS9, ASB15, MARCKSL1, ARMC3, ODC1, ITGA4, CD33, CTSA, SLC25A25, RPL37A, SCPEP1, SEPHS1, NBEAL2, LYZL4, CD99, FDPS, GPR137B, CCNA2, PLBD2, RASGEF1A, HMMR, IFIT3, USP2, ENG, BCL6, NPL, CAPG, ATP6V1B2, STK3, PIK3R1, RFX5, LYL1, METTL3, NEK7, RSPO1, CMTM6, BRI3BP, PLD3, SASH1, HACD2, ITPRIP, GAS7, MR1, CTSE, TBC1D12, NRM, PKIB, NES, IL1B, LDHB, MIF, CHST7, CENPF, FYN, SMPDL3A, NOCT, CREB3L2, EPHA2, UNC13B, FXYD5, DDIT4, PPM1F, HSPA12A, TMEM178A, RHOC, RTN1, JUN, CENPE, TSC22D3, IRF7, GATAD1, GTF2H2, CNDP2, RXRG, PACSIN1, TNIP2, CCNG1, ACTB, SLC36A4, SERPINE2, CMTM3, ANKRD33B, NEIL2, EIF4EBP1, CD9, JOSD1, THBS1, SLC25A27, NFIL3, VIM, ABI2, PSME1, ARNT2, SALL1, ADA, OXCT1, IL1R1, LAMP2, CD44, TM6SF1, CTSZ, TCF4, MED11, TLK1, DERA, CGN, LMBRD2, PER3, NTN3, ZMAT3, PIGS, CLEC2D, MCM3, BAIAP2L2, CDK18, MOCOS, ADGRG1, PLIN2, AFAP1L1, P2RY12, ACACA, SASH3, LPL, DBP, FGD2, ATP6V0D2, PSEN2, HACD4, HAAO, GCN1, LGI2, RPS15, CALM1, RPS14, COX7A2L, GPR183, SDC4, CCL8, ITGA9, LOX, RPS3, YWHAG, ADH5, RPL31, TSPAN17, DTX3, KLF3, FUCA2, GLB1, P2RY2, LILRB4, CISH, CYBB, PTGS1, P2RX4, SH3BGRL, COX6A1, GDF9, ATG16L2, ATAD2, ATP8A1, ITGB2, MRPS2, INPP5D, COLGALT1, CXCL16, RASSF3, ADM, ETS1, TIPE1, CD164, IL12B, IVNS1ABP, GUSB, CXCL1, ADI1, SH3PXD2B, CD5, LDHA, DNASE2, EEA1, AGAP1, FNDC3A, PEBP1, OSTM1, DAB2, PPM1J, LAP3, ALKBH2, UNC93B1, ADIPOR1, TIMP2, ST8SIA4, ZMYND15, TMEM86A, CLPTM1, LRP12, CSRNP1, CCNB2, LYST, CLN5, COL9A2, CTSL, ALOX5AP, PLPP1, ATP8A2, TXNIP, CD300LF, MRPS18A, CCRL2, LRRC58, TUSC1, LRRC14B, CCDC28B, PRKAB1, CPT1A, MAN2A1, TMEM63A, NRBF2, AKT3, SERPINB9, RNF128, IL18BP, KCNK6, CACNA1A, CSNK1G3, AIG1, ARL8B, RAB20, PTCHD1, IL3RA, ITGAL, COQ7, EYA4, PIM3, KYNU, PPIB, KIF15, PPM1A, SLC31A1, NOD2, MFNG, SAMD4B, LYZ, GRHL1, UNC5A, MAMDC2, COX6A2, TPST2, SLC27A1, ARHGAP24, TSPAN18, ATP5F1B, GP9, CACNA1D, PLEKHO1, ETV4, ALDOA, CRYBB1, UPK1B, CDKN2A, BCL3, TRAF5, TRIM62, ELOVL5, TGFBR1, IER3, KCTD6, COL9A3, GPRASP2, NGEF, LEPROTL1, CHAF1B, TMEM65, OSGIN1, RGS16, ACTG1, RPS26, TMEM52, MPI, CHMP2A, MAPKAPK3, UPK1A, BMP2K, CHST3, MTPN, ADAMTSL2, TMBIM1, SLC35A4, FEZ2, CXCL14, PGM2, GMFB, NMB, IL16, ASNS, PITRM1, TMEM170B, GLIPR1, NAV3, CAMK2N1, ZFP91, MRC1, SLC30A1, FUNDC2, SLC25A4, CD52, PGK1, ADAM17, ARRDC4, MAX, AP2B1, SPG21, HSPD1, MAFF, CLIC4, ATP6V1D, PDLIM4, RNPC3, VPS29, PYGL, APLP2, SNTA1, BIN1, EXOSC2, CLN6, SLC15A3, CTSD, NFKBIE, SLC2A3, TPPP, GBA1, MBOAT1, GADD45A, LFNG, CHST2, CHST8, ABL1, C1QTNF12, RRM2, SELENOP, HMGN3, RTP4, RPL32, PLXNA4, CARD11, CASP8, SIL1, IL23A, HIGD1A, MVP, IL4I1, NLRP3, CFP, NRIP1, DHX32, TMEM119, MBD2, SERPINF1, ZFAND2A, BANK1, GGT5, CD68, PLXNC1, NSMCE2, NSF, MED8, TMEM202, SIGLEC5, PFN1, GRAP

Column: elife-14295-fig1-data3.xlsx-Inflammatory_gene_list-Unnamed_1
Caption: (150 and 60 genes, respectively) or both cell types (39 genes) (Figure 1D and **Figure 1—source data 3**)  Inflammatory genes.DOI: http://dx.doi.org/10.7554/eLife.14295.006
Genes (690): IMPA2, SPAG5, MYCN, ASPNAT, PHGDH, GABRG1, SMPDL3A, GLCE, GPR19, ACSL5, ROCK1, TRNP1, MSRB3, GAP43, GPHN, CYRIA, LSS, ETV5, SLC38A3, EVI2A, PPIL6, VEGFA, RND1, MCM5, SLC1A3, IFI44, CLIC1, CCDC102A, GSDME, ST8SIA5, ESRRB, TMEM129, YWHAH, GPR156, FKBP10, PTPN18, OASL, TOM1L1, ATP1A1, CIDEB, ACOT11, FREM1, ID4, CDH20, SLC39A12, BAG1, APBB1IP, G0S2, LAP3, DUSP3, DEXI, SLC43A2, RPS4X, SLC66A3, SEC14L2, HECA, PLXND1, PXMP2, ADORA2B, PCDH20, RELL1, SLC35E4, SYT5, LAMC2, TPRKB, ARRB1, DUSP7, LCK, TRIM34, PLPP3, GAL3ST4, PLS3, PRKD1, MYOM3, GPT, ZFP36L2, XAF1, SLC22A17, KCTD12, PAQR7, MYLIP, PPP1R12A, PIP4P2, RPS24, APLP1, SLCO4A1, MFN1, AEBP1, SOX8, GCAT, TSPAN2, CPEB3, EMX2, RGS17, NWD1, IFIT3, FUT9, TIFA, GRIN2C, EML1, CYGB, CHST8, SCARA3, ALDH1L2, DHX58, TOX, CYP51A1, CDC42EP5, SKIL, TMEM229A, SLC4A4, SMAD6, DBP, FBXL7, ALDH18A1, HEG1, INHBB, FOXG1, CS, FLNC, PNPLA7, HCST, PGM2, CTSS, ASPG, KANK4, PIK3IP1, PHF11, TPD52, GGT7, OMG, WNT7A, SLFN12, C4B, MID1IP1, FGFR3, ABCC9, VIM, PLCD4, PFN2, TLCD1, SOX9, CHCHD10, ITGAX, RGS1, NPAS4, TMTC4, CASP4, CD3D, HIPK1, AHNAK, DIPK1C, LGALS3, NHLRC1, FEZ1, LFNG, UCHL1, NAA15, FZD2, MVD, GPD1, CGREF1, RPL13, ACSS2, RAB9A, TGFBI, GLI1, CHAF1A, HMGCS1, ST8SIA6, KCNK1, ART3, SPHK1, RASGEF1A, LRATD1, WSCD2, ISG20, RHBDF2, FNDC4, NUDT10, PLSCR1, ADGRB3, PGRMC1, B4GALT1, MLF1, MATN2, CD14, PRKCSH, CDC20, RIMKLA, STAMBPL1, FAM20A, GFAP, NINJ2, SERP2, SPEF2, BBC3, ITGB1, LTB, RPL12, HES5, FDPS, ANKRD29, SLFN5, ISG15, DHRS7, AMPD2, LHX2, KIF21B, SDC4, CTXN2, KYAT1, FBXO27, CAST, EGR1, OSMR, FHOD1, TBC1D10A, EPDR1, PTPN13, UCK2, PAWR, ST6GALNAC5, TRAF4, ABAT, GCNT1, RPS3A, ELOVL2, ENTPD2, ISM1, SH3BGRL3, OLFML3, MNDA, FZD10, RIPPLY3, REPIN1, RGS7, CD9, PLPP7, DUSP2, LCP1, ATP13A4, SESTD1, PLPP2, HAPLN1, FZD1, CCNJL, HPX, DIPK1B, ENTPD1, PPP1R3D, MTHFD1, SEMA4B, KIRREL2, GDPD1, LDHB, NKAIN4, NSG2, LMO4, LMO7, SCD5, PMEPA1, DNAJC10, MX2, F3, PRX, TM7SF2, RPE65, FES, HCLS1, CFAP52, DMRTA2, SMPD1, RSAD2, OSGIN2, PDK2, NAP1L1, GRAMD1B, GCNT2, BTBD17, RAPGEF3, MKI67, GKN1, DAP, NR2E1, RECK, GJB6, DYNC1I1, FADS1, HDHD3, LRRC24, ASTN1, TMEM59L, SKAP1, LRRC4, PRNP, TSNAX, NCF4, ACSL6, LYPD6, IL18, HCRTR1, REEP1, SYN2, ALG8, PRC1, MALL, RAC2, DDT, ARHGAP9, H3-3B, SLC25A33, PAQR8, TM6SF1, HAUS4, GNG2, IQGAP1, IDI1, NCAM1, RALGDS, VHL, CXCL14, GLI2, GNG13, SLC25A24, CROT, FAM174A, ASNS, EMP1, B3GLCT, PTGS2, ENHO, ARNT2, HIP1, USP18, SNAI2, NEURL2, CLEC7A, RPS20, CBR3, CD83, RASD2, H6PD, FOXRED2, MTHFD2, LDB2, CMTM3, MGLL, PHLPP1, SCO2, CTSF, FCER1G, ATP2B4, CDH19, IL4I1, ALDH1L1, RPS12, INPP5D, SCG3, ARL4D, CLIP1, LIMA1, PDGFD, DHRS13, CNP, RDH11, NXPH3, TMEM35A, HSD17B7, CITED4, TCF15, ALKBH7, LY6H, PAFAH1B3, DTX1, CRLF3, GAPDH, ELOVL6, TREM2, NGEF, NES, CEND1, TRAK2, TGFB1, RGS10, SEMA3B, RAB33A, NTSR2, USP51, ADHFE1, CHST1, PI15, GRB10, PCYT2, IRF7, CACNB3, ALDOC, ABHD2, MYO1H, SLMAP, PARP9, OLIG2, SLC15A2, SLC29A4, DHCR7, CHGB, IDH1, PRODH, GGTA1, PTGS1, FGL2, NR2F1, ENKUR, SLC25A18, CALM2, RANBP3L, FEZF2, HSPG2, LCAT, PTPN6, MCRIP2, CST7, RPS18, SALL1, BAALC, SYNPO2, CLCN2, LGI1, KY, NR1D1, ARX, FAM181B, TIPARP, ABCD2, FCGR2B, CCN4, CYTH4, DOK7, DOLPP1, TSPAN7, UBIAD1, CBS, OSTF1, NTN1, FBXL22, THRSP, TLCD4, CXCL10, SDF2, RFLNB, KCNJ16, ACSL3, UQCRFS1, MVK, CKB, IFI35, SQLE, NRCAM, SLAIN2, CD24, MERTK, FAM171B, FBLN7, ETV4, RPL35A, SEMA4A, UBASH3B, HACD3, GSTM2, MRAS, ADK, NR1I4, PLEKHO2, NRXN1, IFITM1, LY86, ATXN2, TSC22D3, TIMP4, MAP3K8, WNT7B, BEND6, TMEM130, NLGN1, RET, HNMT, PLA1A, RPL13A, NDP, IGFBP2, TUBB2A, SLC7A10, CD40, GSTM5, LOX, ITGB7, RNF182, GDA, PHACTR3, ELOVL4, LSP1, SHISA4, ATP9A, CSGALNACT1, KLHL32, TEF, C1QTNF4, AASS, NRSN1, LRRC23, CABLES1, DIPK1A, DIO2, CMPK2, ITIH3, BIK, PLCB4, TMEM25, PMM1, CDT1, THSD7A, IL1B, KAZALD1, DNER, SLC19A2, NHERF1, GPR84, SULF2, PPP1R3G, RPLP1, SDR39U1, PFKM, ACSS1, NDRG2, CROCC, DHCR24, HMGCR, GSTM1, ZC3HAV1, CCK, ANGPTL4, KCNJ10, ACOT9, TYROBP, RPS4Y2, CYP7B1, APLN, SLC41A1, TLR2, NAT8, RRAS, AACS, TMEM38B, CCL5, TUBB2B, SULF1, SPC25, CAB39, PDK4, FBLIM1, SPATA13, AGL, SORBS2, ABCB9, PPARA, ARMC3, GPRC5B, LDLR, FABP5, OLIG1, ICA1, OLFM1, GRM3, KIF5A, CPNE8, CXCL5, OTUD7A, BCL3, ANXA4, EGR2, MAL2, SPRY2, CCL4, RPL5, COX7A2L, NGFR, BBOX1, SPP1, RPL36A, PEX11A, CTH, SMOX, ATP1A2, AK1, FABP3, HRH1, SEMA4D, CTXN1, STMN3, COBLL1, HMGB2, ATP13A5, ACSBG1, CFAP45, SLC26A6, COX6A2, RAB19, RAB3IL1, PIGS, SLC13A5, TTC9B, MMD2, IFIT2, CORO1A, CXCR3, TMEM132A, SLC46A1, DBX2, GSTO1, AGPAT5, MEGF10, TEAD2, CDH2, FAM117A, GDF1, HHATL, HTRA1, CD52, RASAL2, SAP30, AFAP1L2, SPAG9, CXCR6, DOK4, PDE1B, MBOAT2, FJX1, TNFAIP3, FOLH1, GYS1, FADS2, DMP1, LUZP2, GNG3, PBX3, PBK, ABHD6, GSDMD, GLUL, SLC25A29, TNF, PLCD1, SLITRK5, SOX1, THBS1, ICAM1, RAVER2, OSBPL10, LGI2, TKT, KCNN2, KCNC4, CKAP5, NT5DC3, PRR5, CNTFR, CST3, PWWP3B, POR, HPDL, RPL26L1, HACD2, ARHGDIG, CCL3, COTL1, CH25H, EEF1A1, SBK1, TTYH3, CLU, PCDHB10, SC5D, DUSP26, IL3RA, FHL5, OAS2, RASA3, ADAMTSL2, PGP, CPLX1

Column: elife-14295-fig1-data3.xlsx-Inflammatory_gene_list-Unnamed_2
Caption: (150 and 60 genes, respectively) or both cell types (39 genes) (Figure 1D and **Figure 1—source data 3**)  Inflammatory genes.DOI: http://dx.doi.org/10.7554/eLife.14295.006
Genes (136): PLP2, H1-2, IGF1, FN1, TIMP2, DACT1, TPCN2, MICAL2, IL2RG, GRN, NRP1, STAB1, SERPINE2, PSAT1, TANC2, GAS7, CD33, CD93, CLIC4, NPL, CD63, PLIN2, ADAP2, TRIB3, UNC93B1, SCPEP1, TGFBR1, CDKN1A, ST3GAL5, APOC1, ATF5, SERPINB9, B2M, PON3, FXYD5, STARD4, SRGN, ABCA1, GDF15, PTCHD1, KLHL6, LEPROTL1, CD68, CYBA, GCA, ISOC1, GPX3, CAMKV, PHLDA3, LILRB4, BMP2K, MAMDC2, PHYHD1, KCNJ2, ITPKB, NBL1, P2RY13, CASP8, GPR137B, QPCT, NPNT, RXRG, CSF1, HEXA, FRMD4B, ADGRG1, LPL, LIPA, PRCP, IFITM3, SLCO2B1, GPNMB, AXL, CITED2, PLEKHO1, CXCL16, NFIL3, ODC1, VAT1, PLEK, CTSD, PID1, PKIB, APOE, EIF4EBP1, ATP6V0D2, SLC40A1, C3AR1, CD72, NR4A2, CX3CR1, PRR15, GALNT7, TXNIP, CD86, MYC, LGALS3BP, CD34, CTSZ, PLD4, KCNK6, ID3, FOSL2, CLEC2D, SLC2A6, GUSB, CAPG, P2RY12, TECPR1, TMEM178A, EPRS1, ITGB2, SLC7A11, PNP, IFI30, ADGRE1, PLAU, LAG3, FOXN2, SLA, SLC7A1, SERPINF1, CD84, HSPA9, NR4A3, CD74, SPEG, PXDN, SLC43A3, SOAT1, SELPLG, TGFBR2, DAB2, RTP4, MPEG1, CSF1R

Column: elife-14295-fig1-data3.xlsx-Inflammatory_gene_list-Unnamed_3
Caption: (150 and 60 genes, respectively) or both cell types (39 genes) (Figure 1D and **Figure 1—source data 3**)  Inflammatory genes.DOI: http://dx.doi.org/10.7554/eLife.14295.006
Genes (56): ACSL5, SLFN5, HAPLN1, LRRC4, DHRS7, GAP43, LY86, ART3, IFI44, PEX11A, SLC29A4, MAL2, OLFML3, TPRKB, ST6GALNAC5, NUDT10, FCGR2B, SLC15A2, GLCE, C4B, GFAP, SULF1, WSCD2, OSMR, CTXN1, LCP1, TGFB1, ALDH18A1, TMEM132A, ATP2B4, GRIN2C, NSG2, LMO4, DIO2, NPAS4, UBASH3B, CD24, FCER1G, TM7SF2, LYPD6, SLC25A18, FBXL22, LDB2, ALDH1L2, ST8SIA5, ISG20, XAF1, CTH, TMEM25, SYT5, CCNJL, PHACTR3, ATP13A5, BEND6, CLIC1, TMTC4

Column: elife-14295-fig1-data3.xlsx-Inflammatory_gene_list-Unnamed_4
Caption: (150 and 60 genes, respectively) or both cell types (39 genes) (Figure 1D and **Figure 1—source data 3**)  Inflammatory genes.DOI: http://dx.doi.org/10.7554/eLife.14295.006
Genes (37): SPP1, USP18, CYTH4, SLC39A12, ENTPD1, LAP3, LGI2, COX6A2, VEGFA, PHGDH, ETV5, CD52, IRF7, ITGAX, GPR84, MTHFD2, INPP5D, CLEC7A, CCL3, CTSS, ANXA4, TREM2, EVI2A, CST7, CXCL10, RGS10, ST8SIA6, THBS1, IFIT2, TYROBP, IFIT3, SLC66A3, GCNT1, ASNS, LDLR, GSTO1, CD9
